Paper: PMC2894043
Source: Rummagene, which extracts columns of genes from supplementary tables. Genes are given as human symbols even where the study used another organism, and not in the table's order.

Column: 1471-2164-11-372.nxml--GENE
Caption: established for 25 out of the 28 remaining genes. For all 25 genes (Table **4**)  Validation of microarray expression data by quantitative real-time PCR for 25 selected genesACACAADIPOR2AGPAT2APOECEBPDCES3DGAT2ELOVL6FABP4FASNIGFBP5IRS2LIPELPIN1MEF2ANPC1PIK3C2APIK3R1PPARDPPARGPPARGC1ARXRGSCDTBC1D1VEGFA
Genes (25): ACACA, ADIPOR2, AGPAT2, APOE, CEBPD, CES3, DGAT2, ELOVL6, FABP4, FASN, IGFBP5, IRS2, LIPE, LPIN1, MEF2A, NPC1, PIK3C2A, PIK3R1, PPARD, PPARG, PPARGC1A, RXRG, SCD, TBC1D1, VEGFA

Column: 1471-2164-11-372-S2.XLS-Additional_file2-Annotation
Caption: at a nominal p < 0.01 and restricting the FDR to 0.05 (Additional file **2**)  Additional file 2List and annotation of differentially expressed probes between HIGH and LOW groups. List and annotation of the 1060 probes differentially expressed between gluteus medius muscle of HIGH and LOW pigs. Parametric, permutation p-values and 5% FDR are indicated. Means and medians of log2 intensities are used to calculate ratios of fold-change expression  Click here for file
Genes (856): AAK1, ABCA5, ABCC1, ABHD5, ABI1, ACAA1, ACACA, ACBD3, ACTR3B, ACTR6, ACY1, ADAMTS1, ADIPOQ, ADIPOR2, ADISSP, ADK, AGPAT2, AGT, AKAP17A, AKAP9, ALDOC, ALG13, AMPD3, ANKRD12, ANKRD13C, ANKRD2, ANKRD23, ANKRD46, ANO6, ANXA2, ANXA4, AOPEP, AP1G1, AP4E1, APEX1, APOE, AQP3, AQP4, ARFGEF2, ARGLU1, ARHGAP12, ARHGAP26, ARHGAP29, ARHGDIB, ARHGEF10, ARHGEF15, ARMC1, ARMC6, ARPC4, AS3MT, ASNS, ASPH, ATF1, ATF7, ATF7IP, ATG5, ATP13A3, ATP1A2, ATP6AP2, ATR, AUH, AVL9, AXL, B2M, B4GALT5, BAG3, BBS4, BCAP31, BCL7A, BCLAF1, BIRC3, BIVM, BLTP3A, BMAL1, BMP1, BMP5, BMS1, BRIX1, BTAF1, C2CD5, CABLES2, CACNA1C, CACNG8, CACYBP, CALM2, CAPN15, CAPRIN2, CAST, CAV1, CBFB, CCDC117, CCDC86, CCDC90B, CCDC93, CCNL1, CCNL2, CCNT2, CCP110, CCS, CCSER2, CCT8, CD163, CD74, CDADC1, CDC14A, CDC16, CDC37L1, CDC42EP3, CDK7, CDKN3, CDO1, CEBPD, CENPI, CEP162, CEP290, CEP95, CERS2, CES1, CHCHD4, CHCHD6, CHD2, CHORDC1, CHRDL1, CIDEA, CILP, CIPC, CIRBP, CKS1B, CLEC14A, CLIP1, CLK1, CLVS1, CNOT2, CNTLN, COA6, COASY, COG3, COG6, COL12A1, COL4A1, COL4A5, COL5A3, COMMD8, COPS8, COX20, CPEB2, CPEB4, CPN1, CPNE2, CREBZF, CROT, CRP, CSNK2A1, CSPP1, CUL1, CUL4B, CXCL14, CXCL2, CYCS, CYP1B1, CYP4F3, DAAM1, DBT, DCAF1, DDB2, DDIT3, DDIT4L, DDX17, DDX18, DDX21, DDX3Y, DDX42, DENND1B, DEPDC7, DGAT2, DGKG, DGKZ, DHX9, DIPK1A, DIPK1B, DMXL1, DNAAF10, DNAH14, DNAJA1, DNAJB1, DNAJC2, DNM3, DONSON, DPT, DUT, DYNC1I2, DYNC1LI1, ECI2, EDEM3, EDRF1, EEA1, EFHC2, EGFR, EIF1AY, EIF3A, EIF4E, EIF4G3, EIF5, EIF5B, EIPR1, ELOVL5, ELOVL6, EMC1, ENAH, EPAS1, EPB41, EPN1, ESF1, ESRRG, ETFDH, ETNK1, ETV6, EXOC2, FABP4, FAM13B, FAM149A, FAM20C, FAM219B, FAM43A, FANCG, FASN, FBN1, FBXL3, FCF1, FCGR3B, FGD4, FHIP2A, FMNL2, FN3K, FNBP4, FOLR2, FOXJ2, FOXN3, FOXO3, FST, FSTL1, FUBP1, GABARAPL1, GADD45A, GADD45G, GART, GBA2, GBE1, GCC2, GCLM, GEMIN5, GGNBP2, GID4, GIGYF2, GLMN, GLRX, GMPR, GMPR2, GNAI2, GNAQ, GNAS, GNL2, GNL3, GOLGA4, GPAT4, GPATCH4, GPC6, GPD1, GPM6B, GPRC5B, GPRC5C, GPX2, GRIK2, GRPEL2, GSN, GTPBP4, GUSB, HACD2, HACD3, HACL2, HAUS1, HAUS3, HAVCR1, HBA1, HECW2, HERC4, HEY1, HFE, HHATL, HIGD1A, HLA-A, HLA-DMB, HLA-DQB1, HLA-DRA, HLA-DRB1, HLA-G, HLF, HNRNPA2B1, HNRNPH3, HNRNPM, HOGA1, HOMER2, HOXA7, HOXB6, HOXB8, HP1BP3, HR, HRH1, HSBP1, HSP90AA1, HSPA1A, HSPA2, HSPA4, HSPA6, HSPA9, HSPB1, HSPH1, HTRA2, ICMT, IDH1, IFITM3, IFT20, IGF1R, IGFBP5, IK, IL21R, IL3RA, INSIG2, IPO9, IQCK, IREB2, IRS1, IRS2, ISCU, ISOC2, ITGAV, ITGB1, ITGB3, ITIH3, ITPR1, ITPRID2, JUNB, KANK2, KCNQ2, KDM6B, KHDC4, KIAA1217, KIF16B, KIN, KLF12, KLHDC2, KLHL2, KMT5A, KMT5B, KRIT1, KRR1, KRTCAP2, KTN1, LACC1, LAMA2, LAMA5, LAMB1, LAMC2, LAP3, LAPTM5, LARP1B, LARP4, LARP7, LENG8, LIPE, LLPH, LOXL2, LPGAT1, LPIN1, LRP11, LRRC28, LRRFIP1, LRRFIP2, LSG1, LTV1, LUC7L, LUC7L2, LUC7L3, LYRM2, M6PR, MAFF, MAGOH, MAK16, MAN2A1, MAP1LC3B, MAP3K15, MAP3K2, MAP3K20, MARCKS, MAT2A, MAX, MBNL1, MCFD2, MED1, MED8, MEF2A, MEIOB, MEIS1, METRNL, MGST1, MICAL2, MIGA2, MIX23, MKKS, MKRN2, MLF1, MLLT10, MLLT6, MNS1, MPHOSPH10, MPRIP, MRM2, MRM3, MRPS18C, MRPS33, MRS2, MRTFB, MRTO4, MS4A2, MTG2, MTIF2, MTM1, MTUS1, MTX2, MUSTN1, MVP, MYH10, MYO18A, MYOM2, MYSM1, NAA25, NADK, NAMPT, NAV2, NBEAL1, NBN, NDUFB3, NECTIN2, NELL1, NEO1, NEXN, NF1, NFATC3, NFE2L1, NFE2L3, NFKBIZ, NFYA, NIFK, NIP7, NIPBL, NKTR, NLGN1, NOL3, NOLC1, NOP16, NOP56, NOP58, NPC1, NPC2, NQO1, NR4A3, NRAP, NREP, NRXN1, NSD3, NSRP1, NT5DC3, NUBP1, NUMB, NUPR1, NXF1, OFD1, OGT, OLFM1, OLR1, OPA1, OPCML, OPHN1, ORAI1, OSBPL6, OSGIN1, OSTM1, OTUD3, OTUD6B, OXCT1, OXNAD1, PABIR1, PABPN1, PAM, PAN2, PAN3, PANK1, PAPOLA, PAPPA2, PAQR6, PAXBP1, PBX1, PBX3, PC, PCF11, PCNX1, PCOLCE2, PDE10A, PDGFRL, PDPR, PDRG1, PEA15, PEG3, PGM3, PHC3, PHF3, PHOSPHO1, PIGA, PIK3C2A, PIK3CA, PIK3R1, PITPNC1, PKN2, PKNOX1, PLA2G7, PLAAT3, PLCD4, PLEKHA1, PLOD2, PLSCR4, PM20D2, PMP22, PMVK, PNISR, PNN, PODXL, POLE, POLR1C, POLR3A, POLRMT, PPARD, PPARG, PPARGC1A, PPID, PPIP5K2, PPP1R12B, PPP1R15A, PPP1R27, PPP1R3B, PPP4R2, PRDM6, PRICKLE1, PRKAB2, PRKAG2, PRKAR2B, PRKD3, PRKRA, PROCR, PRP4K, PRPF3, PRPF31, PRPF39, PRRX1, PRSS23, PRSS35, PSAT1, PSMC6, PSMD12, PSME1, PSMG3, PSPH, PTGR1, PTPRM, PTX3, PUM3, PUS1, PUS10, PXDC1, PXK, RAB3A, RAB3IP, RAB9A, RAD17, RAI1, RAMP2, RANBP3, RAP1A, RAP2B, RAPGEF2, RASAL2, RASSF1, RB1CC1, RBBP6, RBBP7, RBFOX2, RBM12B, RBM25, RBM28, RBM34, RBM39, RBM6, RBMS1, RDX, RETSAT, RGS3, RHOQ, RHOT1, RICTOR, RIDA, RNF13, RNF146, RNF4, RNF44, ROCK1, ROCK2, RPL37, RPS27, RRAGC, RRAGD, RRM1, RRN3, RRP15, RSBN1, RSBN1L, RSRP1, RUSC2, RXRG, S1PR1, SACM1L, SAFB, SAFB2, SAMD8, SAMTOR, SAP30, SAT1, SAYSD1, SCAMP3, SCD, SCN2A, SDAD1, SEC31A, SEC63, SELENOH, SENP6, SERF1A, SERINC2, SETD2, SF3B1, SFRP1, SGCD, SGF29, SGMS1, SH3BP5, SH3BP5L, SH3GL1, SH3PXD2A, SHLD2, SIGLEC10, SLC16A3, SLC20A1, SLC20A2, SLC25A13, SLC25A17, SLC25A38, SLC25A42, SLC25A5, SLC26A2, SLC28A1, SLC2A12, SLC35A1, SLC39A10, SLC5A6, SLC66A2, SLC6A6, SMAD5, SMARCA1, SMC3, SMC6, SMG1, SMIM19, SMIM29, SMIM3, SMS, SNAP23, SNAPC5, SNRNP70, SNTB1, SORBS1, SORL1, SPART, SPRR1A, SQOR, SRSF10, SRSF11, SRSF2, STAG2, STAT2, STAU1, STEAP1, STK39, STX18, SUGT1, SUN2, SUOX, SURF6, SYF2, SYNJ1, SYNPO2, TAF13, TAF9, TAGLN2, TANC2, TAPBP, TARDBP, TBC1D1, TBC1D15, TBC1D20, TBC1D23, TBK1, TCAF1, TCEA1, TCIM, TECR, TENM1, TENT2, TENT4A, TEP1, TES, TFB2M, TFPI, TGFB2, TGFBR3, THBS4, THOC1, THOC2, THOC3, THUMPD1, TIAM2, TIMM21, TIMM8A, TINAGL1, TKT, TLCD4, TLR1, TM2D1, TMA7, TMEM140, TMEM161B, TMEM33, TMEM38A, TMEM60, TMEM68, TMEM87A, TMF1, TNPO1, TNRC6A, TOB2, TOP1, TOPBP1, TOX2, TPCN2, TPR, TRA2B, TRARG1, TRDN, TRIM33, TRIM5, TRIM7, TRMT6, TRPM1, TRPM7, TRPS1, TSC22D2, TSEN15, TTC14, TTC27, TTC3, TTC31, TTC9, TWF1, TWF2, TXNRD1, TYROBP, U2SURP, UACA, UBA2, UBE2J1, UBE2V1, UBR1, UBXN6, UCK2, UFM1, UGCG, ULK2, ULK3, UNC5B, UPF1, UPF3B, URI1, UROS, USH2A, USO1, USP16, USP28, USP3, USP34, USP7, UTP20, UTY, VAMP8, VCF1, VEGFA, VPS33B, VPS54, WASHC4, WBP4, WDR33, WDR37, WIPI1, XIAP, XIRP2, XPA, XPO6, XPOT, YEATS4, YPEL5, YTHDC1, YWHAE, YWHAH, ZBED4, ZBTB33, ZBTB35, ZC3H10, ZC3H15, ZCCHC8, ZCRB1, ZDHHC14, ZEB1, ZFAND2A, ZFC3H1, ZFP36L2, ZFP64, ZFYVE16, ZMAT2, ZMAT3, ZMYM6, ZMYND11, ZNF146, ZNF24, ZNF281, ZNF326, ZNF672, ZNF7, ZNF704, ZNHIT3, ZZZ3
